Paper: PMC6555042
Gene lists read by software from the paper's tables and supplementary files (Rummagene). Names were converted to human gene symbols, whatever the organism studied; row order is not kept.

Column: 12864_2019_5740_MOESM3_ESM.xlsx-DIFFGENES-out-Gene_name
Caption: were up regulated, while 496 were down regulated in the LRFI group (Additional file **3**)  Table S3. Differentially expressed genes in liver. This table lists the genes that were differentially expressed in liver. (XLSX 118 kb)
Genes (874): A1BG ABCF3 ABCG1 ABHD13 ABHD14B ABHD3 ABHD4 ABRACL ACAD11 ACADL ACAP1 ACOX1 ACTN4 ACTR1B ADAD1 ADAM33 ADAM8 ADAMTS16 ADAMTSL4 ADAR ADGRE1 ADGRG5 ADM2 ADORA3 ADRA1A AEBP1 AGO2 AGO4 AGXT2 AKAP8L ALAS1 ALDH18A1 AMD1 AMZ2 ANGPT4 ANGPTL2 ANKS1A ANPEP ANTKMT ANXA4 APOA4 APOA5 AQP11 AQP3 ARHGDIB ARHGEF37 ARK2N ARL2BP ARMC12 ASB5 ASNS ASPN ATF3 ATF5 ATF7IP2 ATG16L1 ATP10A ATP5F1D ATP5MC1 ATP6V1C1 ATP6V1H ATRAID ATXN2L ATXN7 B3GALT5 BAHD1 BAZ2B BCAM BCAS4 BEX3 BHLHA15 BICDL1 BIRC6 BLOC1S5 BMP10 BMP6 BRD10 BROX BTBD19 BYSL C11orf68 C16orf54 C1D C1QA C1QC C2CD3 C7 CACNA1S CAMKK2 CAMSAP2 CAPRIN2 CASP1 CASTOR1 CAVIN3 CBLB CBX2 CCBE1 CCDC120 CCDC170 CCDC47 CCDC6 CCDC80 CCL21 CCN1 CCNG2 CCNY CCSAP CCT8 CD19 CD1A CD27 CD274 CD34 CD3D CD79A CD79B CD8A CDHR4 CDIPT CDK12 CDK2AP2 CDK3 CDK5RAP1 CDK7 CEBPZ CEP43 CFAP20 CHI3L2 CHIC2 CHL1 CHPF CHRDL1 CHSY1 CIART CIB2 CIC CIITA CITED2 CLDN14 CLDN23 CLEC11A CLEC17A CLEC2B CLIC2 CLIP1 CLMN CLP1 CMKLR1 CMPK2 CNIH3 CNN2 CNNM2 CNPPD1 CNPY3 CNR2 COL3A1 COL6A5 COL8A1 COQ10B COXFA4L3 CPXM1 CREB3L1 CREM CRIP3 CRP CSF1R CSRNP1 CTSC CTTNBP2NL CUL1 CUL4A CUX2 CXCL10 CYB5A CYBB CYFIP2 CYP1A1 DAB1 DAB2IP DAD1 DAXX DCN DDOST DDX28 DDX39B DDX3X DELE1 DENND2D DEPP1 DERL3 DHCR24 DHX37 DHX58 DKK3 DMTN DNAJA2 DNAJA3 DNAJC19 DNAJC21 DNMBP DPAGT1 DPT DRAP1 DSTN DTX1 DTX3L DUSP1 DUSP2 DUSP3 DZIP1L EAF2 ECH1 EDA EDEM2 EFEMP1 EHD2 EHD4 ELF1 ELF3 EMP2 EMP3 ENO2 EPB42 EPHA7 EPHB2 EPX ERF ERN1 ESRRA ESYT1 ETFA EVPL EXOSC1 EXOSC2 EXPH5 EXTL1 F3 FADS6 FAF1 FAF2 FAM111B FAM131A FAM234B FAM43A FAP FAR2 FASTKD5 FBLIM1 FBXO24 FBXO38 FBXO39 FBXO8 FCER1A FCMR FGF23 FHL1 FKBP11 FKBP5 FLT3 FMO1 FMOD FNDC5 FNDC7 FOS FOXN3 FRAS1 FSCN2 FSD1L FTSJ3 FXYD5 FXYD6 FYCO1 FYN FZD10 GABRQ GADD45B GADD45G GALNT12 GAS2L1 GAS6 GATA5 GBA2 GCC1 GEMIN5 GGPS1 GLCE GLG1 GLTPD2 GLYATL2 GMDS GNG2 GNL3 GPAM GPATCH3 GPC1 GPR153 GPRASP1 GRAMD1B GRB7 GRIP1 GSTM3 GSTT4 GTF2H4 GULP1 H1-10 H3-3A HAL HARS2 HAVCR2 HERC1 HEXD HEYL HIP1 HIPK3 HIPK4 HIRA HJURP HM13 HMSD HNRNPAB HOMER2 HOMER3 HRG HTRA1 HTRA3 HYAL2 IER3 IFI44L IFIT1 IFIT2 IFIT3 IFIT5 IFNGR1 IFT172 IFT38 IGDCC4 IGF1 IGFBP6 IGLON5 IGSF10 IKBKB IKZF5 IL13 IL17B IL17RD IL1RAP IL2RG IMP3 INSIG1 IRAK3 IRF9 ISOC1 ITGA3 ITGB7 ITGBL1 ITIH4 ITM2C IVD IZUMO1 JMJD6 JPH4 JUN KCNB2 KCNJ15 KDM2B KIAA0319 KIAA1755 KIF1A KIF5B KLF9 KLHDC8B KLHL15 KLHL6 KRT19 KRT23 KRTCAP2 L1CAM LACTB2 LAMA4 LAMP1 LAMP3 LDLRAD4 LDOC1 LEAP2 LGALS1 LHFPL1 LIMD2 LIMK1 LIN52 LIN7B LIPG LNX2 LPCAT4 LPGAT1 LPXN LRP11 LRP2BP LRP6 LRRC20 LRRK2 LTBP2 LTBP3 LTF LUM LVRN LYPD4 LYST LYVE1 MAB21L2 MAFB MAP3K1 MAPK4 MARCO MAT2B MATK MAZ MBTD1 MCL1 MCOLN1 MDM4 MECOM MEDAG MEOX2 MFAP2 MFNG MFSD1 MFSD2A MFSD2B MGP MICAL1 MIEF1 MIF4GD MIOX MISP MKLN1 MKS1 MLF1 MLLT10 MMP15 MMP2 MMP23B MMP7 MMP9 MMRN1 MORC1 MOXD1 MRM3 MRPL1 MRPL47 MRPL50 MRPL52 MRPS26 MS4A1 MS4A2 MSL2 MT-ATP6 MT-CO2 MT-CO3 MT-CYB MT-ND1 MT-ND2 MT-ND3 MTA2 MTMR4 MUC13 MVK MX1 MX2 MXD4 MXRA8 MYC MYCL MYMK MYO5A MYO6 MYO7A MYOM1 MZB1 N4BP2 NALF2 NAMPT NANP NANS NAP1L1 NCF2 NDRG1 NDUFAF6 NEK4 NET1 NFAT5 NFIL3 NHSL3 NIBAN2 NIN NLRP3 NOB1 NOCT NOL6 NOP9 NPC1 NPLOC4 NPR2 NPRL2 NPY1R NR0B2 NR1D2 NRG4 NRM NSRP1 NUCB2 NUDT15 NUFIP1 NUP153 NUP98 OAS1 OASL OAT OGN OLFML2A OMD ORAI3 OSMR OSTC OTC P3H3 PAK1 PAN3 PARP14 PARP9 PATL1 PCCB PCDH1 PCID2 PCOLCE PCSK1N PDE10A PDE12 PDE7A PDGFA PDIA6 PDLIM4 PELO PER1 PFAS PGLS PGM3 PHACTR1 PHC3 PHYKPL PI4K2A PIGC PIK3C2G PIP5K1A PITPNM1 PKHD1L1 PLA2G4A PLAAT3 PLAGL1 PLCL1 PLD4 PLEKHA4 PLGRKT PLK2 PLP1 PLP2 PLPP4 PMEPA1 PML PNPO POC5 POLR1B POLR1D POLR3E PPARA PPIL4 PPP1R15A PPP2CA PPP2R2A PPRC1 PPTC7 PRDX6 PRELID2 PRKDC PROSER2 PROX1 PRPF38B PRPF4 PRPF8 PRR14L PRSS55 PSME4 PTAR1 PTCD2 PTGIS PTK7 PTPRD PTPRZ1 PVRIG PYGM PYGO1 PYY RAB22A RAB27A RAB7A RABAC1 RABGEF1 RAC3 RAD1 RARG RARRES1 RASAL1 RASD1 RASGEF1B RASIP1 RBBP4 RBM12B RBM15 RBM18 RBM47 RBMS2 RBP1 RCN3 REC8 REEP1 RFX7 RGS1 RGS2 RHOB RICTOR RIF1 RIOK2 RIPK3 RMDN1 RNF214 RNF26 RNF40 RNF5 RNPEPL1 RORA RPL18A RPL3 RPL4 RPL6 RPL7L1 RPL8 RPN1 RPS11 RPS13 RPS19 RPS23 RPS3A RPS5 RREB1 RRP9 RRS1 RSAD2 RTCA RTP3 RXFP1 S100A14 S100A4 SALL1 SAP130 SASH3 SBNO2 SCAF8 SCARA3 SCARA5 SCD SCD5 SCN2A SCN2B SCRN1 SDS SDSL SEC11C SEC61B SEC61G SELL SEMA3G SERPINA1 SERPINB7 SERPINE2 SERTAD1 SF1 SFRP1 SFRP5 SFXN4 SGK1 SGMS1 SH2D2A SH3GL1 SHROOM1 SHROOM3 SIT1 SKAP1 SKIDA1 SLAMF7 SLC16A3 SLC19A2 SLC25A17 SLC25A34 SLC2A2 SLC30A2 SLC37A2 SLC38A3 SLC38A5 SLC43A2 SLC4A7 SLC5A12 SLC5A6 SLC60A1 SLC6A12 SLIT3 SMAP2 SMIM5 SORBS3 SORT1 SOX4 SOX9 SP140 SPARCL1 SPCS3 SPRYD3 SPTAN1 SRSF12 SSH3 SSR2 SSR4 STAC2 STK33 STK35 STK36 STMN1 STRAP STXBP1 SUCLG2 SULF1 SUPV3L1 SUSD6 SYDE2 SYMPK SYT12 SYTL1 SYTL2 TAGLN TARS2 TASOR2 TBCEL TBX20 TCIRG1 TCOF1 TDRD9 TEFM TERF2 TERF2IP TES TESC TET2 TFEC TFPI2 TFRC TGM7 THTPA THUMPD2 TIMM8A TIMP1 TIPARP TLK2 TLR10 TMA16 TMCC2 TMCC3 TMED9 TMEM131 TMEM144 TMEM151A TMEM174 TMEM223 TMEM258 TMEM38B TMEM51 TMEM82 TMEM86B TMEM9B TMSB10 TNF TOMM20 TOP1 TP53INP2 TPMT TRAF6 TRAPPC9 TRIM21 TRIM39 TRIM44 TRIM9 TRIP6 TRMT10C TRNP1 TRPC6 TRPM2 TRPV2 TSPAN14 TSPAN17 TTC23 TTPAL TUBB TUFT1 TXLNG UAP1 UBA7 UBE2L6 UBE2QL1 UBN2 UBQLN4 UBXN8 UMPS UNC119B UNC13B UPK1B UPK3B UPRT USP2 USP54 USP7 UTP3 VGLL3 VIL1 VIM VPREB1 VTI1B WDR43 WDR74 WHAMM WIPF2 WNT2 WNT5A WNT9A WT1 XAB2 XAF1 XPNPEP2 YAE1 YTHDF2 YWHAB YWHAG ZBED2 ZBED6 ZBP1 ZBTB12 ZBTB32 ZDHHC9 ZFP1 ZFP14 ZFYVE19 ZMYND11 ZNF182 ZNF232 ZNF268 ZNF274 ZNF280B ZNF32 ZNF333 ZNF398 ZNF524 ZNF598 ZNF672 ZNF703 ZNF706 ZNF84 ZPR1 ZRANB1 ZSWIM8

Column: 12864_2019_5740_MOESM4_ESM.xlsx-Sheet1-Gene_stable_ID
Caption: In both the muscle and liver, of the DE genes, 503 genes (Additional file **4**)  Table S4. Common differentially expressed genes in liver & muscle. This table lists the genes that were differentially expressed in both liver and muscle. (XLSX 27 kb)
Genes (503): AASS ABCA1 ABCA10 ABCF3 ABHD13 ABHD14B ABHD3 ABHD4 ACADL ACOX1 ACTN4 ACTR1B ADAM33 ADAR ADGRE1 ADIPOR2 ADM2 ADORA3 AGO4 AKAP8L ALAS1 ALDH1A1 ALMS1 AMD1 AMZ2 ANTKMT ANXA4 AQP11 AQP3 ARHGDIB ARL2BP ARMC8 ASB4 ASB5 ASNS ASPN ATF3 ATF5 ATG16L1 ATP10A ATP5F1D ATP5MC1 ATP6V1C1 ATP6V1H ATP8A1 ATRAID ATXN7 BAHD1 BAZ2B BCAM BCAS4 BIRC6 BMP6 BRD10 BROX BYSL C11orf68 C1D C9orf153 CACNA1S CAMKK2 CAPRIN2 CASP1 CAVIN3 CBLB CCDC47 CCDC6 CCL21 CCNG2 CCNY CCSAP CCT8 CD34 CDHR4 CDIPT CDK12 CDK2AP2 CDK5RAP1 CDK7 CEBPZ CEP350 CEP43 CFLAR CHL1 CHPF CHSY1 CIB2 CITED2 CLEC11A CLEC2B CLIC2 CLIP1 CMPK2 CNPPD1 CNPY3 COL3A1 COL8A1 CREB3L1 CROT CTTNBP2NL CUL1 CUL4A CXCL10 CYB5A DAB2IP DAD1 DCN DDOST DDX28 DDX3X DELE1 DHCR24 DHX37 DHX58 DMTN DNAJA3 DNAJC19 DNAJC21 DOCK7 DPAGT1 DRAP1 DTX1 DTX3L DUSP3 DZIP1L ECH1 ECM2 EFEMP1 EHD2 EIF4EBP1 ELF1 ELF2 EMP3 EPHA7 ESYT1 ETFA EXTL1 FAF1 FAF2 FAM111B FAM131A FAM43A FAP FAR2 FBLIM1 FBXO24 FBXO39 FBXO8 FHL1 FKBP5 FMO1 FMOD FSCN2 FSD1L FXYD5 FXYD6 GAS6 GBA2 GGPS1 GLCE GMDS GNG2 GNL3 GPAM GPATCH3 GPC1 GPRASP1 GSTM3 GTF2H4 GULP1 H1-10 HEATR5B HERC1 HERC5 HEYL HIBADH HIPK3 HIPK4 HIRA HLCS HMSD HNRNPAB HOMER2 HOMER3 HRG HTRA1 IFI27 IFI44L IFIT1 IFIT2 IFIT3 IFIT5 IFNGR1 IFRD1 IGF1 IGFBP6 IKZF5 IL17RD IL1RAP IMP3 INTS12 IRAK3 ITGA3 ITGBL1 ITM2C IVD JMJD6 KIF5B KLF9 KLHDC8B KLHL15 KLHL6 KMT2A KRT19 KRTCAP2 LACTB2 LAMA4 LAMP1 LDOC1 LGALS1 LIMK1 LIN7B LNX2 LPGAT1 LRIG2 LRP2BP LRP6 LRRC20 LRRK2 LTBP2 LTBP3 LUM LYST LYVE1 MAFB MAP3K1 MAPK4 MATK MAZ MBTD1 MCOLN1 MDM4 MECOM MEDAG MEOX2 MFNG MFSD1 MFSD2B MGA MIEF1 MIF4GD MKLN1 MLF1 MLLT10 MMP15 MMP2 MMRN1 MRM3 MRPL1 MRPL47 MRPL52 MRPS26 MS4A2 MSL2 MTA2 MVK MX1 MX2 MXD4 MXRA8 MYMK MYO5A MYO6 N4BP2 NALF2 NAMPT NANP NANS NAP1L1 NBEAL1 NEK4 NFAT5 NFIL3 NIBAN2 NIN NLRP3 NOB1 NOL6 NOTCH1 NPLOC4 NPY1R NR0B2 NR1D2 NRM NSRP1 NUCB2 NUDT15 NUFIP1 NUP153 NUP98 OASL OGN OLFML2A OMD ORAI3 OSBPL11 P3H3 PAN3 PARP9 PCCB PCDH1 PCID2 PCOLCE PCSK1N PDE12 PDGFA PDIA6 PDLIM4 PGLS PHC3 PHTF2 PHYKPL PIGC PITPNM1 PKHD1L1 PLA2G4A PLAGL1 PLCL1 PLGRKT PLK2 PLP2 PNPO POLR1D PPIL4 PPP1R18 PPP2R2A PRDX6 PRKDC PROX1 PRPF38B PRPF8 PRR14L PSME4 PTAR1 PTCD2 PTK7 PTPRD PTPRO PTPRZ1 PYGM PYGO1 RAB22A RAB27A RAB7A RABAC1 RABGEF1 RAC2 RARG RASAL1 RASD1 RASIP1 RBM12B RBM18 RCN3 RFX7 RGS1 RGS2 RICTOR RIF1 RIOK2 RMDN1 RNF213 RNF26 RNF40 RNF5 RNPEPL1 RORA RPL18A RPL3 RPL8 RPN1 RPS11 RPS13 RPS19 RPS23 RPS5 RREB1 RRP9 RSAD2 RTP3 RXFP1 SBNO2 SCAF8 SCARA3 SCD SEC61G SEMA3C SEMA3D SEMA3G SEPTIN1 SEPTIN4 SEPTIN8 SERTAD1 SF1 SFRP5 SFXN4 SGK1 SGMS1 SHROOM3 SLAMF7 SLC16A3 SLC19A2 SLC25A34 SLC43A2 SLC4A7 SLC5A6 SMAP2 SP140 SPARCL1 SPCS3 SPPL2B SPRTN SPRYD3 SRSF12 SSH3 SSR2 SSR4 STMN1 SUCLG2 SULF1 SYDE2 SYMPK SYT12 SYTL2 TAGLN TASOR2 TBCEL TCOF1 TES TFEC TFPI2 THTPA THUMPD2 TIMP1 TLK2 TMA16 TMCC2 TMED9 TMEM144 TMEM223 TMEM258 TMEM38B TMEM9B TMSB10 TOP1 TPMT TRAF6 TRAPPC9 TRIM21 TRIM25 TRIM44 TRIP6 TRMT10C TRNP1 TRPC6 TSPAN14 TSPAN17 TTC23 TTLL4 TUBB TXLNG UAP1 UBA7 UBE2QL1 UBN2 UBQLN4 USP2 USP54 USP7 UTP3 VGLL3 WDR43 WDR74 WNT5A XAB2 XAF1 YWHAB ZBED6 ZBP1 ZDHHC9 ZFP1 ZFP14 ZFYVE19 ZMYND11 ZNF182 ZNF268 ZNF280B ZNF524 ZNF598 ZNF703 ZNF84 ZPR1 ZRANB1

Column: 12864_2019_5740_MOESM4_ESM.xlsx-Sheet1-Gene_name
Genes (502): AASS ABCA1 ABCA10 ABCF3 ABHD13 ABHD14B ABHD3 ABHD4 ACADL ACOX1 ACTN4 ACTR1B ADAM33 ADAR ADGRE1 ADIPOR2 ADM2 ADORA3 AGO4 AKAP8L ALAS1 ALDH1A1 ALMS1 AMD1 AMZ2 ANTKMT ANXA4 AQP11 AQP3 ARHGDIB ARL2BP ARMC8 ASB4 ASB5 ASNS ASPN ATF3 ATF5 ATG16L1 ATP10A ATP5F1D ATP5MC1 ATP6V1C1 ATP6V1H ATP8A1 ATRAID ATXN7 BAHD1 BAZ2B BCAM BCAS4 BIRC6 BMP6 BRD10 BROX BYSL C11orf68 C1D C9orf153 CACNA1S CAMKK2 CAPRIN2 CASP1 CAVIN3 CBLB CCDC47 CCDC6 CCL21 CCNG2 CCNY CCSAP CCT8 CD34 CDHR4 CDIPT CDK12 CDK2AP2 CDK5RAP1 CDK7 CEBPZ CEP350 CEP43 CFLAR CHL1 CHPF CHSY1 CIB2 CITED2 CLEC11A CLEC2B CLIC2 CLIP1 CMPK2 CNPPD1 CNPY3 COL3A1 COL8A1 CREB3L1 CROT CTTNBP2NL CUL1 CUL4A CXCL10 CYB5A DAB2IP DAD1 DCN DDOST DDX28 DDX3X DELE1 DHCR24 DHX37 DHX58 DMTN DNAJA3 DNAJC19 DNAJC21 DOCK7 DPAGT1 DRAP1 DTX1 DTX3L DUSP3 DZIP1L ECH1 ECM2 EFEMP1 EHD2 EIF4EBP1 ELF1 ELF2 EMP3 EPHA7 ESYT1 ETFA EXTL1 FAF1 FAF2 FAM111B FAM131A FAM43A FAP FAR2 FBLIM1 FBXO24 FBXO39 FBXO8 FHL1 FKBP5 FMO1 FMOD FSCN2 FSD1L FXYD5 FXYD6 GAS6 GBA2 GGPS1 GLCE GMDS GNG2 GNL3 GPAM GPATCH3 GPC1 GPRASP1 GSTM3 GTF2H4 GULP1 H1-10 HEATR5B HERC1 HERC5 HEYL HIBADH HIPK3 HIPK4 HIRA HLCS HMSD HNRNPAB HOMER2 HOMER3 HRG HTRA1 IFI27 IFI44L IFIT1 IFIT2 IFIT3 IFIT5 IFNGR1 IFRD1 IGF1 IGFBP6 IKZF5 IL17RD IL1RAP IMP3 INTS12 IRAK3 ITGA3 ITGBL1 ITM2C IVD JMJD6 KIF5B KLF9 KLHDC8B KLHL15 KLHL6 KMT2A KRT19 KRTCAP2 LACTB2 LAMA4 LAMP1 LDOC1 LGALS1 LIMK1 LIN7B LNX2 LPGAT1 LRIG2 LRP2BP LRP6 LRRC20 LRRK2 LTBP2 LTBP3 LUM LYST LYVE1 MAFB MAP3K1 MAPK4 MATK MAZ MBTD1 MCOLN1 MDM4 MECOM MEDAG MEOX2 MFNG MFSD1 MFSD2B MGA MIEF1 MIF4GD MKLN1 MLF1 MLLT10 MMP15 MMP2 MMRN1 MRM3 MRPL1 MRPL47 MRPL52 MRPS26 MS4A2 MSL2 MT-CO3 MTA2 MVK MX1 MX2 MXD4 MXRA8 MYMK MYO5A MYO6 N4BP2 NALF2 NAMPT NANP NANS NAP1L1 NBEAL1 NEK4 NFAT5 NFIL3 NIBAN2 NIN NLRP3 NOB1 NOL6 NOTCH1 NPLOC4 NPY1R NR0B2 NR1D2 NRM NSRP1 NUCB2 NUDT15 NUFIP1 NUP153 NUP98 OASL OGN OLFML2A OMD ORAI3 OSBPL11 P3H3 PAN3 PARP9 PCCB PCDH1 PCID2 PCOLCE PCSK1N PDE12 PDGFA PDIA6 PDLIM4 PGLS PHC3 PHTF2 PHYKPL PIGC PITPNM1 PKHD1L1 PLA2G4A PLAGL1 PLCL1 PLGRKT PLK2 PLP2 PNPO POLR1D PPIL4 PPP1R18 PPP2R2A PRDX6 PRKDC PROX1 PRPF38B PRPF8 PRR14L PSME4 PTAR1 PTCD2 PTK7 PTPRD PTPRO PTPRZ1 PYGM PYGO1 RAB22A RAB27A RAB7A RABAC1 RABGEF1 RAC2 RARG RASAL1 RASD1 RASIP1 RBM12B RBM18 RCN3 RFX7 RGS1 RGS2 RICTOR RIF1 RIOK2 RMDN1 RNF213 RNF26 RNF40 RNF5 RNPEPL1 RORA RPL18A RPL3 RPL8 RPN1 RPS11 RPS13 RPS19 RPS23 RPS5 RREB1 RRP9 RSAD2 RTP3 RXFP1 SBNO2 SCAF8 SCARA3 SCD SEC61G SEMA3C SEMA3D SEMA3G SEPTIN1 SERTAD1 SF1 SFRP5 SFXN4 SGK1 SGMS1 SHROOM3 SLAMF7 SLC16A3 SLC19A2 SLC25A34 SLC43A2 SLC4A7 SLC5A6 SMAP2 SP140 SPARCL1 SPCS3 SPPL2B SPRTN SPRYD3 SRSF12 SSH3 SSR2 SSR4 STMN1 SUCLG2 SULF1 SYDE2 SYMPK SYT12 SYTL2 TAGLN TASOR2 TBCEL TCOF1 TES TFEC TFPI2 THTPA THUMPD2 TIMP1 TLK2 TMA16 TMCC2 TMED9 TMEM144 TMEM223 TMEM258 TMEM38B TMEM9B TMSB10 TOP1 TPMT TRAF6 TRAPPC9 TRIM21 TRIM25 TRIM44 TRIP6 TRMT10C TRNP1 TRPC6 TSPAN14 TSPAN17 TTC23 TTLL4 TUBB TXLNG UAP1 UBA7 UBE2QL1 UBN2 UBQLN4 USP2 USP54 USP7 UTP3 VGLL3 WDR43 WDR74 WNT5A XAB2 XAF1 YWHAB ZBED6 ZBP1 ZDHHC9 ZFP1 ZFP14 ZFYVE19 ZMYND11 ZNF182 ZNF268 ZNF280B ZNF524 ZNF598 ZNF703 ZNF84 ZPR1 ZRANB1
